Gene lists read by software from the paper's tables and supplementary files (Rummagene). Names were converted to human gene symbols, whatever the organism studied; row order is not kept.

Genes (16): RIPK1, C5AR1, CD74, MERTK, OPTN, ST8SIA6, CD6, IRF7, TREM2, CSK, HPGDS, CYP27A1, IRF8, MPEG1, SOX4, IKBKG
Column: 41526_2022_Article_217.nxml--Gene
Caption: related gene expression were grossly downregulated except for two upregulated genes, H2-T23 (https://www.ncbi.nlm.nih.gov/gene/?term=NM_010398) and SOX**4**  Summary of significantly altered gene expressions by spaceflight related to immune function and inflammationH2-T23SOX4CSKIKBKGMPEG1MERTKOPTNTREM2ST8SIA6IRF8HPGDSRIPK1CYP27A1C5AR1CD6CD74IRF7

Paper: PMC9365836
